Paper: PMC9475032
Gene lists read by software from the paper's tables and supplementary files (Rummagene). Names were converted to human gene symbols, whatever the organism studied; row order is not kept.

Column: 41421_2022_434_MOESM5_ESM.xlsx-Table_S4_MalignantDEGs-Patient-Supplementary_Table_S4_Up-regulated_genes_of_malignant_cells_each_patient_in_the_STRT_and_10X_datasets
Caption: Supplementary Table 4
Genes (2087): NOLC1, NME3, NOL7, KLK11, UBA2, TRPM4, NENF, PSMB3, KRTCAP2, FKBP1A, CXCL3, CTTNBP2, UBE2H, PTTG1IP, TJP2, EGR1, GOLM1, CCDC88B, CREBZF, GP2, EEF1A1, TAF1D, LAMTOR1, AQP1, ADGRE5, FN1, CLTB, MT-ND4L, IGFBP6, CTSS, RPL18A, SERINC2, UNC93B1, PLK2, TLE4, GKN2, PPP1CB, MARCKS, CCDC141, IGFBP1, DYRK1B, COL27A1, BLOC1S2, NDUFV2, PAF1, B4GALNT3, CNBP, MUCL3, SIRAL2, ECH1, GLUL, AHNAK2, C1GALT1, KLF3, MYRF, RASSF6, TRIP6, MSI2, ELK3, TCN1, POF1B, RAB7A, HIVEP1, RBPJ, RNF43, ST13, ZNF571, FDFT1, SUDS3, HES1, ADAM10, SEC11C, MYO1B, ARL4C, SOCS1, RAC1, DST, OBSCN, FGD6, SOCS3, BATF, RPL27, IFITM3, RFC1, MLF1, EIF2S2, NAXE, PPP1R12B, MAP3K13, PPP4R1, ITM2C, KCNK1, TRAF5, PDCD6, BROX, TESC, C1orf116, SDCBP, MSMB, TNK2, CKS1B, KIAA1143, HLA-B, CEACAM6, ZNF703, RFC3, PSME1, SNRPG, NEU1, RFLNA, MYO1E, ID4, ANKRD22, GLO1, C11orf58, SNRPB, MACF1, PLAAT4, YBX1, SON, DYNLT3, WDR70, DDX27, PHACTR3, RPS16, ADISSP, PDIA4, ABHD3, PPP1R15A, NUDT4, LRRC8A, TPI1, UBA1, CAPG, HNRNPA1, MRPS21, KRT19, NME4, CCL4, PAK4, RPL6, MYEOV, GOLPH3, ADGRF1, MOK, KRT17, RRAS, RPL27A, HNRNPM, SLC25A44, NHERF2, EGR3, JTB, ARL6IP1, CARD19, ACTR2, SCML1, ANXA3, LRCH1, SLC17A9, UGP2, MYDGF, EFHD2, CSRNP2, MAP4K3, CD24, BHLHE41, IGFBP4, RPL19, EEF1E1, ZNF875, SPINK4, DSC2, RPS11, IFI6, GLRX3, SRPK1, PSMB2, NMT1, DEGS2, MYL12A, NR4A2, MMP7, AKR1C2, SCGB2A1, SAMD5, NTHL1, NUB1, SPTLC2, RPL8, AK1, CHLSN, C3orf52, AAK1, PPIC, ATRX, ACTN4, RBM28, CDC123, VKORC1L1, NIPA1, NUCKS1, ATP6V0B, CFD, SLC7A8, FAM3D, HMGB1, C2CD4B, RBM26, AP1S3, CEP170B, SLC38A5, RBM8A, RPL15, MAP7D2, SMARCA4, NHP2, POLR2G, VAPA, KRT6B, RPS18, KLF5, CYCS, ZNF430, ELOVL1, SNX8, SNRPD1, SLC9A1, RPS19, IER2, ERO1A, TPM3, IL33, ACBD3, LPCAT1, SIPA1L3, TMEM63A, IFITM2, ANKRD11, ASCL2, CTSE, RPL36, EPS8L1, BICDL1, BRD9, MZT2B, RBM48, NR4A1, DYNC1I2, SGSM3, YWHAH, KCNN4, IFI35, MZT2A, TIMP2, TNFRSF21, RPLP2, IFITM10, DSG2, LURAP1L, NUCB2, LAMA3, EFNB1, SYPL1, ODF2L, GALE, IFNGR1, ANAPC11, NAA20, RNF181, OFD1, MTDH, SSU72, COMMD6, CTHRC1, TTC3, PAICS, UBAP2, COL17A1, ARF1, RUNX1, TACSTD2, CDKN1C, CLDN1, NIBAN2, COQ10B, SELENOT, GNE, SYTL2, MUC6, CTSB, SERTAD3, MORN2, POLR2A, ZNF780B, UGCG, TAF7, WTAP, PPP1R14B, BNIP5, SEZ6L2, PRDX4, SNRPF, CDKN2B, PPT1, SHMT2, SRM, RSL24D1, AK4, EGFL7, KHDRBS1, COPS6, SLC3A2, DNAJB6, HMG20B, RHBDD2, MRPS15, STK39, NDUFB11, CDK6, NIPBL, PIK3R3, ANXA10, ICA1, TNS4, MRPL33, CHMP4B, RPL10A, TCERG1, IFIT3, KDELR1, SAR1A, NFKBIB, FAT1, ILF3, TPM2, PLAUR, LAMB3, CDC16, DPM2, SLC5A5, ASPH, ACSL4, PRDX5, SGMS1, DYNLL1, C3, RIPK2, CHCHD1, LRATD1, ACTR3, ASH1L, SLC39A1, ANKIB1, DHRS9, RBM25, LPIN2, MORF4L2, KLF6, TFF1, ATP6V1D, EPB41L2, CXCL17, KRT23, STEAP1, S100A6, NR2F2, MAP7, CXCL5, FKBP9, H4C9, RAB10, SEL1L, LGALS4, HINT1, CCL20, WDR43, SERPINB5, PCBP1, ATP6V1G1, VAMP3, TMEM14B, ARSD, CLDN2, DHRS3, MYL12B, FAAP20, STK17A, SPR, NHS, ZNF302, PCBD1, PTGS2, HNRNPL, LMO7, MPLKIP, SHKBP1, DNM1, SAT1, PGK1, HNRNPH1, EEIG1, PPM1N, RBP1, DDX18, BPTF, INSIG1, TUBA1B, RNF223, INPP4B, COL1A1, NOP10, PIGT, TCF7L2, LIPH, BANF1, GSN, ZC3H11A, CXCL2, EIF3A, PARP1, RPL24, CYBA, CTSC, WIPI2, CCNP, DPY30, U2SURP, TMBIM1, HEXIM1, PSMA3, PLCG2, C19orf53, OGT, NEDD9, PAFAH1B3, TMEM50A, CHCHD2, FERMT1, MAP3K10, ANXA1, RPL7, RERE, ZYX, NUDC, MCL1, SRSF7, C12orf75, ANO7, AGPAT2, YIF1B, BAMBI, EIF3H, SAA2, PSMC6, KIF5B, ANAPC13, SF3B6, CYP2B6, SKP1, SLC29A1, GGH, KRTCAP3, PHF14, HNRNPU, SOD1, MYH9, REXO4, CANT1, TXNIP, BPIFB1, C1QBP, RPS3, CD63, BIRC3, BMP4, RPS8, POLR2I, LAD1, ERLEC1, OSBPL3, ERN2, AGO2, EZR, GPI, SMIM22, STOML2, FOSL1, TEX10, TPD52L2, GFUS, GALNT6, CLDN12, RTRAF, COL16A1, TOX3, YWHAQ, VSIG1, MLEC, TMSB4X, GOLGA8B, PLOD3, TSN, SFN, RGS16, GCC2, POMP, GDF15, GPATCH4, SSBP1, ARPC3, SFPQ, HSPA1B, BRI3, SQLE, GTF3A, RABEP1, MUC4, STEAP4, NPM1, RPL4, HIKESHI, MSLN, TMPRSS3, CEMIP2, GPKOW, ANKRD12, TPP1, RBIS, SCCPDH, PLA2G2A, AURKAIP1, ATP6V0E1, SHPRH, TTYH3, BRK1, CDC42EP1, ATAD2, MACC1, CHD1, STRAP, UBE2I, KLK10, FBXO34, TRABD2A, HNRNPC, RAPGEF5, TM4SF4, DCTD, POLR2J3, FNDC3B, RPS4X, ATP6AP2, HSPA5, HMGN3, FER1L6, BCAP31, MUC5AC, LTAP1, RPSA, CCDC127, SVIP, RDH11, HILPDA, RPL38, CALU, PSMB5, DNAH5, SRP9, TUBA1C, OSBPL7, FAM177A1, HACD3, UBA52, IDI1, FAM120A, REEP5, SLC44A1, LYPD6B, BRD2, CXXC5, CACFD1, CADPS, CHPF, CEBPZ, TMEM97, REEP3, EDN1, DRAP1, CLU, MRPL50, B2M, STMN3, FLRT3, ROCK1, TRIM31, GOLGA2, ALDH1A1, SLC16A1, NASP, EIF5B, YWHAZ, MYC, TACC1, PTPN18, MED29, PLA2G10, ARF6, RPL7L1, EPRS1, TRMT112, EIF4EBP1, THBS1, MTHFR, POLR2K, CETN2, SERBP1, PIK3R1, CEACAM5, RPS29, DUSP6, ESF1, SLC39A11, LFNG, RNASE1, SLC38A11, CXCL8, GMDS, NARF, NKX6-2, RPL32, PLAT, PRSS3, AKR1C1, LSR, PGD, CCDC6, ITGA2, DDA1, SUB1, BAIAP2L1, TNFRSF12A, TFRC, PRDX6, RAB11A, SUMO1, LY6D, CAV1, LAMC2, PTPN2, GPCPD1, LEPROT, SMAGP, COL6A3, CDC5L, ALDOA, TSPAN1, MBOAT2, TM9SF3, SLC25A6, RPS4Y1, TFPI, RPS7, SLC44A4, FAM133B, PABPC1, KCNE3, SH3BGRL2, FRMPD1, SPTAN1, ST6GALNAC2, H1-10, PPFIBP1, CTNNAL1, RIOK3, ARF4, SLCO4A1, PMAIP1, RNF7, TANC2, HSPA4, TSPO, IGFBP7, DNAAF4, CASP8, OST4, TAGLN2, RPS12, PPP1R13L, CLPTM1L, GRN, UQCRH, LY6E, LTBP4, PSMD7, ALDH2, C4BPB, AXIN2, LSAMP, TMEM45B, MAL2, SINHCAF, EPHB4, MRPL32, CXCL16, COL6A1, PERP, MELTF, CAVIN3, SLC35A2, PTGES2, PIP5K1B, SQSTM1, DIAPH2, DCN, IFITM1, ZFP36, PTP4A3, ANO1, ERGIC3, ARPC2, YOD1, ABCF1, SMU1, DDX24, ZNF790, PRMT1, PSD3, KNOP1, MYOF, GKN1, PFKP, FURIN, DUSP1, HSPE1, SUGT1, AQP5, RCN1, FMOD, HUWE1, REL, IQGAP1, CIB1, SHISA5, TUBB4B, PLXNA3, PTPN1, NT5E, OSER1, RPS13, SGPP2, COX5B, CHMP5, MOB1A, PRSS21, SCEL, VILL, DALRD3, CEMIP, PI3, FMN1, KLHL23, HSP90AA1, ZKSCAN1, CTSD, ELOB, MT-ND2, PIEZO1, UBE2L6, CAPN2, CYTH1, RUVBL2, CCDC88A, RPL26, KITLG, SDC4, LCN2, MIDN, VAMP5, CHURC1, RPL41, PSMD1, SERPINB1, PRKDC, S100A9, CREB3L1, BZW2, SWAP70, DSTN, IFI44L, COXFA4L3, ZNF146, RPA3, ST3GAL1, METTL5, PET100, MRPS35, AHNAK, MRPL42, MLPH, TCEAL9, WASHC3, RPL31, C2, TMEM14C, SEC11A, ZNF793, CD320, CLSTN1, PDLIM7, HLA-DPA1, DHCR24, H2AC11, BRD4, INTS6, PPP1R1B, NSD3, LGALS9B, KRIT1, TRAM1, GULP1, PTGES3, GAS2L3, GALNT7, CHD6, MRPL20, BOD1L1, HOXB3, CAB39, RNASET2, TLE5, C8orf33, AXL, GDI2, PLXNB1, NMB, ITPR3, BST2, DCAF13, CDC42, CTSH, HNRNPA2B1, NLRC5, ABTB1, CLMN, ATP13A3, KTN1, SLC11A2, RPL3, MRPL52, FLNA, MAFF, ADRM1, CEACAM1, DHX36, LBH, SERF2, NECTIN2, ZFR, SLC12A2, ADRA2A, ASS1, PSCA, CYRIB, TES, GABRP, GON4L, DUSP10, SYNCRIP, EMP3, VEGFA, GRIPAP1, LAPTM4A, SPOCK2, ELOC, OLA1, YBX3, PSMC4, AKT2, ATP10B, SRGN, ZFP36L1, SPAG9, PSMD2, RHOBTB3, ATG14, RALGPS2, HSPA8, HOXB2, C6orf58, LYST, RASEF, NONO, LAMP1, ADAM9, SOD2, MYADM, JUNB, RALBP1, GPRC5A, UBR5, SLC39A10, XRN2, PLAAT3, TRIM28, ARPC5, PAXBP1, PSMD11, AKAP11, RBM3, L1TD1, SPINT2, ZNF761, TLE2, F11R, ATP6V1F, NBEAL2, FSCN1, NOM1, HSPB1, BTG3, UQCRB, NPW, FHL2, TPM4, TCP1, MCFD2, BIK, KRT80, POLE4, RPS5, MAPRE1, CHD9, CALM2, LBR, FBXO32, H2AZ1, DNAH14, LPCAT4, VIM, SQOR, H2AC6, CDC42EP2, PRRC2C, MUC12, CYSRT1, RPL35A, ZBTB38, CA2, TRA2B, EBP, CEACAM7, ST6GALNAC1, DEK, TTN, BTG1, NBDY, CA4, PDCD5, TARS1, PSMG2, EXOC3, TLE1, SNRPE, PARM1, LAMTOR5, RPL39L, CD151, HMGCS1, ZDHHC9, CCT6A, CNN2, NSUN6, ALAS1, PRSS22, SMS, MTCH1, RPLP0, FXYD5, TOB1, ZFAND2A, PPM1G, CSNK2A1, F3, PUM3, ITGB4, KIF9, PSMA5, HSPD1, S100A11, PSAPL1, CAPN1, ONECUT2, RNF213, MET, SLC9D1, CNIH4, ARSL, RGCC, IER5L, MIA3, LGALS3BP, PDXDC1, CKLF, HTATSF1, PHB2, AMIGO2, NUMBL, BBLN, IRS1, PDP1, LSM5, NDUFA12, CD46, BACE2, S100A4, RPS27, EML4, NFKBIZ, SUN1, NCOR2, TCIM, PGGHG, RSRC2, ZMIZ2, CKS2, CPD, HPGD, PTPRA, RRAGC, TDG, TMEM208, LYAR, UBL3, CKAP4, NOP58, HNRNPF, SMC1A, SET, RPS2, TIMM10, ADAM15, RALA, PTPN12, CKB, RAB15, CKMT2, EGLN3, SPEF2, PDLIM4, ZNRD2, RSRP1, ITGA3, IGF2, FASN, TMSB10, SYNE4, STAG2, TNFSF10, JSRP1, PRKAA1, EID1, COXFA4, KLHL21, SLC75A1, MUC13, SUMO3, WDR45, TMED3, PGM2L1, KLF2, FIBCD1, CREB3, STING1, ATF3, TOMM20, SNU13, LDHB, FOSB, RAB27B, RPS3A, UNC13D, OAS1, REP15, CARMIL1, CCL4L2, NUDCD3, SCRN1, SP100, AKAP9, DNAJB1, RPL14, RPS23, PSENEN, COL1A2, EIF4G2, TRIM47, LLGL2, DYRK4, OTUD1, TPD52, SLC1A5, PAFAH1B2, BZW1, PPA1, BAIAP2, TRIM54, BLVRB, IFT172, RAI14, ENO1, CCND1, EIF3L, HMGN2, KLF4, LYZ, DKK1, ANXA5, SGMS2, SERPING1, ROMO1, RPL23A, ZMAT3, C8G, SPATS2L, IFI44, CSTB, MAFA, AKIRIN1, BIRC6, SSR3, GPX1, RPL36A, SYNGR2, FABP5, UQCRFS1, PLS3, SPP1, GIPC1, PROM1, CDK13, C6orf62, ARHGAP6, HLA-C, RPL37, ITPKC, CEL, CLDN18, RPS15A, MICOS13, IFI27L2, RNF145, ABHD2, RAB2A, RUBCNL, RHOD, PRPF40A, C19orf33, THUMPD2, EIF3I, AKAP13, ZNF451, DKC1, TGFBI, UBE2R2, CCL28, LRPPRC, DCBLD2, SOD3, MGLL, SLC5A3, CEBPB, HIGD1A, CDYL, KBTBD12, PPDPF, RB1CC1, POLD3, STAT1, SPCS1, TBCA, LAMP2, PLEKHB2, DAP3, APOL1, LAMA5, UQCC5, MTSS1, MYO5C, CTNND1, RPL35, TFF3, COX19, RAB25, NRP1, STAU1, MID1, RTF1, RNF149, EPHA2, HS3ST1, SURF4, IGFBP2, ZFC3H1, SNRPB2, CPE, SLC12A7, BSG, ZMYM2, BAZ1A, ZRANB2, RPS10, ARL6IP5, OLFM4, LUC7L3, CCT3, ZNF706, DNAJC2, MT-ATP8, MT-ND5, CDKN2A, DDOST, B4GALT4, UFC1, FAM177B, PSAP, PSMA1, KRT18, PON2, CFAP97, RPS20, TRAPPC4, TSPAN8, EIF3B, NSMF, APOC1, STX3, ISG15, KRT7, DEPP1, HEXB, ILF2, CHGA, HELLS, RAD50, TPM1, RHBDL2, WLS, NACA, EIF2S3, CA1, ARC, DDAH2, TIMP1, NFIA, PRSS23, PSMC3, DEFB1, IFI16, ATP5MF, SDC1, PPIA, PHLDA3, RIF1, H1-2, BUB3, FSTL3, NAA10, ANXA4, MDK, POSTN, TMEM106B, DBNL, LRATD2, FUT3, CDA, NRP2, PLXNA1, MARCKSL1, CYP2S1, ANKRD36C, TMEM123, SLC45A4, SIRT2, WDR54, MRPL22, PKM, EZH2, VSIG2, AKAP12, WWTR1, FUS, LMNA, TRIO, RACK1, BMP7, PUF60, SPARC, MROH6, HSPH1, LTBP3, THEM6, ZBTB43, TMEM54, LGALS9, KCNQ1, ZNF24, JPT1, CCT2, KRT6A, PCNX4, PLPP2, RRBP1, MYO6, DEDD2, TUBB, VPS50, LARS1, OASL, ZNF292, LSM14A, GCNT3, MMP1, SPRY1, AHI1, CD9, MIA, IL23A, FXYD3, CXCR4, ZNF431, HSPA9, MRPL17, FGFRL1, SERTAD1, MEGF6, NPY, UXT, CYB5B, NME1, TSPYL2, DUSP4, DNAJB4, RSBN1L, BEX3, OXTR, TMEM248, PLBD1, JUND, TSTD1, PAWR, LGALS9C, TNNT1, CCDC85B, EIF3D, TMEM43, SDR16C5, ARPC5L, RHBDF1, TNFSF15, GPATCH2, ARPC1A, ONECUT3, H3-3B, ST6GAL1, SERTAD2, VSNL1, KLK1, APOD, H2BC5, SERPINH1, LRG1, IL1RN, PFN1, REC8, HAGHL, LGALS3, MRPS12, IDS, RHOC, GNL3, NICOL1, OSBPL1A, PLEKHA5, SEPTIN10, ITLN1, SMARCC1, PLP2, SAMD9, OSMR, SELENOF, PARP9, KCTD12, IRS2, STK31, SOX4, RAD21, FAM50A, ADK, COL3A1, CYP2W1, IFI27, RPS27A, ATP2A3, NUFIP2, MLX, RPL22L1, HIGD2A, TIMMDC1, DFFA, LMO4, RASD1, PNN, KCNK6, ZC3H13, RPL10, PLSCR1, TMEM147, GFPT1, ACTN1, HSD17B10, CEBPG, PDAP1, DYNLT2B, CALD1, PTMA, PDE4C, IL2RG, GALNT5, ANKRD10, MXRA5, RSRC1, ARFGEF3, CSKMT, TPR, TM2D2, TBCB, IGFBP3, ADM, SLC38A2, SVIL, GTF2F2, COX7A2L, RALB, PAQR8, CD59, PSMB4, CLIC1, ODC1, RSPO3, TM4SF1, DNM2, CHORDC1, WFDC2, PHLDA2, LGALS1, SH3BGRL3, RHEB, ROBO2, REG3A, HLA-A, ABCC3, ITGB8, NOX1, EFCAB14, ANKH, TLCD1, RRP15, HMGN1, SOX9, NDUFS6, GEM, SNRPA, MANSC1, BCAS1, ENAH, ENC1, FOXC1, GUK1, SLC6A8, CD44, LITAF, REG4, NPC2, ATP6V1E1, CTBP2, DDX17, NAP1L1, METRN, CMTM6, MBNL2, ARHGAP23, RPL18, RND3, FTSJ1, TIMM17B, BET1, LDHA, NFKBIA, PTGER4, CD81, PLD3, TGIF1, EEF1B2, DNAJA1, OAS2, PTBP3, RETREG1, CD82, CST3, PTP4A2, CTTN, PLEKHA4, ACIN1, AHR, STIP1, HLA-DRB5, FBXO2, TALDO1, PRUNE2, UPP1, S100A2, TMCO1, LCN15, ATG12, RBM39, EPN2, CACYBP, RPL13, MITD1, MMS22L, PPFIA1, GALNT3, AMD1, MX1, RPL22, GRINA, NET1, PFDN2, AREG, DUOX2, UTP14A, DDX46, TCF25, METTL26, RPS28, RDH13, PMEPA1, SMIM14, TFF2, HIF1A, AHRR, IMPA2, CFH, EPHB6, CCDC171, USP9X, PRNP, MANF, ERP44, TBC1D17, SLC44A2, TIPARP, ITGAV, RICTOR, STXBP1, LRRFIP1, RDX, REPS1, APEX1, YME1L1, HLA-E, RPS17, SLC6A14, RGS2, ATP6V1C1, SHTN1, SELENOM, ABHD11, HSP90AB1, ZNF217, YKT6, APLP2, SCD, KIAA0040, VWA1, KDELR2, FAM107B, H2AJ, KLK6, SUPT5H, RBBP7, DMKN, ZG16B, STEAP2, LRRC75A, TRNP1, RETREG2, SYT8, CITED2, TNFAIP2, HOXA9, RBMX, IL20RA, PRP4K, SRSF2, MED10, PDIA3, UPK1B, TMEM205, CCN1, PRDM1, RPL30, FA2H, UFM1, RTN3, VDAC1, DAB2, EPB41L1, DAP, PLCB4, HSPG2, ABRACL, HSP90B1, FOXA2, CPNE1, TMEM176B, NPDC1, ATP1B1, PARP14, UBE2V1, ANXA9, ZNF226, GSTP1, PKN1, CHRM3, HNRNPAB, BDP1, COPS9, CREM, LAMTOR4, COXFA4L2, RHOA, UBE2S, DSC3, RPL13A, CTNNA1, SLC35A1, MT-CO2, CDC37, PLA2G2F, ACP1, PTMS, RPL21, CMTM7, AFDN, MRPS6, KMT2C, KDM5B, EBNA1BP2, ABLIM1, AGR3, TNFAIP3, ITGB1, DDX60, AGRN, RPL23, SLK, MBOAT7, LUM, CTSL, PROM2, SSR2, STOM, SNRNP27, TKT, RBCK1, RPL11, MECOM, CCT8, PHB1, THOC2, ZNF721, PFDN4, PSMA4, PRDX3, RPL39, APBB1IP, HSPA1A, GRAMD1A, ATL3, HDAC9, MRPS30, CASP10, XIAP, ERG28, SP140L, FOXA3, SERPINE1, CD164, PHLDA1, PODXL, TCEAL4, CCT4, ACSL3, RSL1D1, PSMA7, DHX15, TRIOBP, ZC3H15, TMEM258, RNF24, BHLHE40, DNAJC15, SLC40A1, SUMO2, LAMTOR2, HBA2, IMPDH2, IFT25, HSD17B12, CLIC3, SPINK1, DARS1, CTNNBIP1, RMND5A, SFTA2, ERICH1, PEG10, RHOB, H3-3A, ZFHX3, DNTTIP1, MRPL36, ALDH3A1, GARRE1, TPT1, RPS6, LAGE3, SEMA5A, HDGF, POLR2L, SLC2A1, KMT2E, DDX21, RNPEPL1, GOLGB1, ARL14, ARPC1B, CXCL1, HGSNAT, TM4SF20, MRPS18B, KRT20, DLL4, H2AZ2, FBXL8, OSTC, ZNG1E, ETHE1, PSMB7, RAP2B, MAPKAPK2, SLC16A3, CBX3, RPL7A, IMP4, ADAM28, RPS24, NFAT5, CHMP2B, TSLIG3A, UPF2, SAMD4B, SKAP2, CST6, MX2, H4C3, DPM3, TXNRD1, TM7SF3, SPINK5, AHCY, SPATA13, ASCC2, ANXA2, GGCT, NQO1, AZGP1, DUSP2, EHD2, MIF, PARK7, SYTL1, EIF3E, IER3, LAPTM4B, CYSTM1, TM9SF2, DOC2B, CAPN9, SEPTIN7, BAG3, CHD4, TMED10, B4GALT1, ANG, SERPINE2, RNF114, ARID4B, EVPL, DAD1, TMPRSS4, CRABP2, CDCP1, TRIM29, POLD2, EIF2AK2, TSPAN3, MBIP, CMPK1, CPAP, TGM2, REXO2, ANP32E, ZNF622, NRARP, GPT2, H2AC25, ETNK1, GATM, ASCC3, MSMO1, GPRC5C, SEC61G, BTF3L4, AP2S1, CA9, MRPL13, CRACR2B, CEBPD, RPL9, METAP2, NMI, SSB, HMGA1, ZMYND8, NAPG, QSOX1, MDH1, PML, PDZD8, TAX1BP1, DYNC2I1, NR0B2, CAV2, PCSK1, RHPN2, CDK12, RAMP1, ANXA2R, TENT5A, NOS2, SYT13, SELENOW, SPTBN1, ERRFI1, GATAD1, CCT7, CUTA, PARD6B, BCLAF1, PSMD8, NNMT, RPS15, PMM2, PLEC, SLC20A1, PTPN4, SRRM2, AP2B1, ARHGAP4, RPN2, ADGRG1, JUN, PLAC8, S100A13, GNB2, MGP, NIFK, LMAN2, SMIM30, AFF4, ABCC5, CHD3, ITPRID2, BCL2L1, NDUFAF3, APRT, MUC5B, FAIM2, PPP1R10, CAP1, RAB27A, ARHGAP29, MAGIX, FAM3C, SPTY2D1, ARGLU1, USP14, RABGAP1L, RPS21, ADAM8, S100P, DDX3X, RBM42, NOP56, ATP1B3, PYGB, RBP4, RARRES1, GJB3, RUVBL1, CCDC9B, SBDS, RPS25, SERPINA4, MPHOSPH8, MUC1, PCCA, PGAM1, FBL, GPC3, EMP1, S100A10, ALCAM, AP1S1, EIF1AX, GC, VPS29, CCN2, SEC61B, GNAI2, PNISR, LACTB2, RAB11FIP1, MMADHC, OCIAD2, SYNE2, ATIC, TMED2, TUBA4A, PTPRR, CAMSAP2, GNB1, CD55, IER5, NEBL, SH3KBP1, DPP7, CD47, IFT57, GDPD4, RPL28, UBB, KLK7, PDZK1IP1, NUCLEOLIN, SMAD5, CAPZA1, EIF3J, SLC38A1, TMEM165, GTF2A1, IRAK1, XRCC5, ATP5F1E, ATRAID, DUSP18, AGR2, NMU, NTN4, EIF4B, SSR4, STARD10, MRPS18C, EFNB2, S100A16, USP53, UBXN4, SCNN1A, RBMS1, STRA6, CCL3L3, ATP6AP1, PIM1, SRD5A3, GPX2, SCOC, IL18, PGC, ARHGEF2, RPL5, PROCR, ARID3B, CPLANE1, RPS9, CAPN8, PA2G4, HSPA2, IFIT1, TNNC1, FLNB, HECA, SRRM1, DDR1, TOP1, ATF4, SAA1, SH3GLB1, HSPA6, SRP14, INF2, SMCHD1, TINAGL1, EPPK1, BRD7, SULT1C2, ZNF117, RPL17, TSC22D3, SNRPD2, ZFP36L2, MDM2, PPL, WARS1, BTF3, KMT2B, PSMB9, OAS3, MDH2, NDUFAF2, RPL37A, RNMT, H1-4, RER1, PHIP, CDC42EP3, EHF, GAPDH, RND1, NEDD8, HM13, NSA2, AGTRAP, RAN, CRIP2, JAK1, HES6, COQ8B, TIMM50, CD109, VDAC2, RB1, MRPL18, SLPI, SULF2, BRIX1, NIBAN1, UQCC2, SOWAHC, SURF6, XAF1, ELF3, ITGA6, CRIPT, RPL12, SNRPC, DUOXA2, STMN1, TMEM70, RGS10, WDR45B, MINDY2, PTGES, NCEH1, DMBT1

Column: 41421_2022_434_MOESM4_ESM.xlsx-Table_S3_DEGs-10X-Supplementary_Table_S3_DEGs_of_malignant_cells_and_nonmalignant_cells_in_the_10X_dataset
Caption: Supplementary Table 3
Genes (156): TMPRSS15, ANPEP, PTGR1, RPL36A, SLPI, EPB41L2, ACSL5, PLCG2, APOB, AGPAT2, MT2A, DSTN, RBP2, CREB3L3, ADH1C, FOLH1, CMBL, TACSTD2, C11orf86, GSTA1, TFF1, CES2, CHP2, PCK1, OAT, DGAT1, REG1A, AHI1, PIGR, HES1, GPX2, PDK4, PDZK1IP1, FCGRT, ANXA1, SLC6A19, CD74, EIF5B, CLDN18, PTMS, GUCA2B, MYO15B, GPRC5A, ANKRD36C, CAPN8, SLC15A1, DPEP1, ATP1B1, KHK, TMSB10, RPS27, MUC5AC, MUC1, VSIG2, SELENOP, CEACAM6, AMN, VIL1, MT1H, NICOL1, TM4SF20, DEFA5, MS4A8, ATP5MC3, PCK2, PHGR1, TM4SF1, TM4SF4, HMOX1, MT1G, CCL25, GLUL, RPL37, MARCKSL1, MAOA, RPS18, DHRS11, PEBP1, RPL38, CD24, DMBT1, CXCL8, FBP1, APOA1, SAT2, SLC39A5, S100A4, SI, RPS29, LCN2, TM4SF5, NUCKS1, CYBRD1, H4C3, GSTA2, S100A11, GDF15, ADIRF, PLIN2, RPL37A, MYO1A, RPS20, MT1X, PPP1R16A, RPL31, RPL17, TIMP1, APOC3, CIDEB, S100P, SLC5A1, ALPI, AREG, TCIM, SLC26A3, CDHR5, CYB5A, ENPP7, MT1M, PRAP1, IL32, HLA-DRA, ZG16, APOA4, CYP2D6, MT1F, ZG16B, UGT2A3, RPL35, IER3, MTTP, SLC51B, SULT1A1, AKR7A3, MME, MT1E, HSD17B2, CDHR2, ADA, CRYL1, HEBP1, FCGBP, CBR1, PEPD, FABP2, ALDOB, SOX4, REEP6, CEACAM5, FABP1, KLF2, SMIM24, TMSB4X, TAGLN2, ACAA1, CYP3A4

Column: 41421_2022_434_MOESM6_ESM.xlsx-Table_S5_NonMaliDEGs-Dataset-Supplementary_Table_S5_Down-regulated_genes_of_malignant_cells_each_dataset_in_the_STRT_and_10X_datasets
Caption: cells (Fig. 2a). Despite extremely high tumor heterogeneity, malignant cell markers such as MUC1, CEACAM**5**  Supplementary Table 5
Genes (319): PRSS2, HMOX1, RAP1GAP, MPP1, DGAT1, EPS8L3, MT1M, SLC46A1, TRPV6, ANPEP, H4C3, TMIGD1, ZZEF1, DHRS1, TMEM256, ITLN1, ACADVL, FABP2, MUC13, TMT1A, BTNL8, TM4SF5, SLC30A10, SLC6A19, ST6GALNAC1, ATP1A1, PPP1CC, PLAAT2, KCNJ13, FCGBP, PDK4, ADIRF, APOA1, ATP5F1D, DNASE1, HMGCS2, MEP1A, ABO, SLC5A1, HADHB, MT-CO1, PIGR, CYP2C9, KRT20, PCK2, MAFB, XPNPEP2, DGKA, LPCAT3, VIL1, GUCA2A, NAALADL1, OAT, HLA-DRA, AOC1, FOLH1, MT1X, CDC42EP5, GSTA2, TM4SF20, MT2A, ADH1C, PDZK1, AHCYL1, LEAP2, MPST, GLRX, APOB, FTL, CTSZ, MT-ND3, TMED4, HSPH1, MT-ND5, PDCD4, GNA11, CPS1, MT1A, TTI2, CMBL, SCP2, TMEM107, SLC5A9, PRR13, JCHAIN, APOC3, NR1H4, SCIN, DEFA6, ATP5MG, MGAM, MUC3A, HSD11B2, MT-CYB, MTTP, ANO9, DECR1, REG1B, GPD1, GOLIM4, ZG16, TMEM220, AKR1B10, ABCA5, CNDP2, MS4A8, SLC2A5, ABCG5, ALKBH7, FAM13A, CISD3, SMPD3, HID1, CCL25, PEBP1, REG1A, SLC25A5, NEURL1, GUCA2B, SI, CARD16, MEP1B, CDHR2, ADH4, EDF1, PDE9A, RNF186, TTC36, TCEA3, PHGR1, MOGAT3, PLIN2, TKFC, PTGR1, PRKCD, TM4SF4, REP15, CAST, OLFM4, CD74, HHLA2, MICAL1, MALL, UGT2A3, CHRNA7, BAIAP2L2, IL32, SPINK4, MT-CO3, HSD17B11, MAP2K2, SAT2, SLC25A37, ADA, MFSD2A, NCOA4, CYP3A4, TMEM176A, SLC15A1, HLA-DRB5, CHP2, SLC4A4, LGALS2, A1CF, SLC39A5, TM6SF2, PCK1, ATP5MC3, DDC, CYB5A, CYP4F12, GSTA1, RSRP1, TMEM120A, MISP, SUCLG1, CDHR5, RECQL5, MYO7B, SULT1A1, MT1E, NAPRT, MAOA, TREH, HEBP1, MOGAT2, PRAP1, MT1G, NCOR1, ANO7, DPEP1, TCN2, PPP1R14D, EPHX2, ITM2B, AQP3, CFDP1, AKR1C3, DHRS11, SLC13A2, FAM3C, GDA, MME, MYO15B, COMTD1, AGPAT2, CALM1, RBP2, HADHA, USP2, TMEM37, RAMP1, BDH2, ACSL5, HPGD, SLC4A7, DMBT1, SOX6, PLEKHG6, SLC28A2, ACAA1, RAB30, ANXA13, C11orf86, PMP22, SGK1, AMN, ACOX1, SLC37A4, ABCG2, KHK, SLC67A1, AKR7A3, ENPP7, SERPINA1, TNFRSF14, SLC5A12, MYO1A, NR0B2, GSTM4, AADAC, CD68, ID1, FBP1, NHERF1, URAD, CLDN15, CIDEC, ABCB1, GPA33, ACADS, CYP2D6, CREB3L3, RPS4Y1, SELENOP, PPP1R16A, SLC26A3, ACE2, TNFRSF1A, MT1H, APOA4, CYP4F2, TMEM236, PEPD, SMIM24, FAM3B, FABP1, FKBP5, TLCD2, SULT1B1, PHYKPL, MT1F, ECHDC2, SELENBP1, FCGRT, PER1, ACE, HEPACAM2, P4HB, PCSK5, MS4A10, MAF, ANGPTL4, ENPEP, GIPC2, REEP6, CLCA1, BTG2, ALPI, C1orf115, SULT1A2, CRYL1, CLDN3, ESPN, CIDEB, FABP6, SLC51A, HSPD1, CUBN, BTNL3, CYP3A5, CBR1, HSP90AA1, SLC51B, CYBRD1, ALDOB, CES2, PBLD, FUOM, SECTM1, TMPRSS15, FTH1, GADD45A, NR4A1, HSD17B2, ALDH1A1, DEFA5, ID3, MUC17

Column: 41421_2022_434_MOESM7_ESM.xlsx-Table_S6_Identified_4_programs-Supplementary_Table_S6_The_4_identified_gene_expression_programs
Caption: of the malignant SBA cells, we focused on the malignant cells of P5 and P**6**  Supplementary Table 6
Genes (183): CENPE, CENPF, MELK, RFC3, SRSF10, BIRC5, NDC80, MCMDC2, KNTC1, EZH2, DUT, UBE2C, ARHGEF39, PLK1, SPC25, LIG1, CMSS1, TYMS, TACC3, HMMR, STIL, HMGB2, GTSE1, ASF1B, SGO1, CKAP2, TMPO, RANBP1, RRM2, PHF19, NSD2, FANCD2, HNRNPAB, MZT1, H2AX, MNS1, DLGAP5, ARHGAP11B, IQGAP3, FABP5, ATAD3A, E2F8, KIF14, ORC6, RPA3, PRC1, NUDT1, KIF4A, RECQL4, ATAD2, TK1, KIF22, CDK1, ITGB3BP, KIF20B, STMN1, KNL1, KIF11, H1-3, MCM7, ECT2, CEP295, DNMT1, SNRPF, KIF18A, ZWINT, KIF2C, PRIM1, PRR11, ASPM, PBK, CBX1, PAXX, UBE2T, PCLAF, CPAP, E2F3, KIF23, NUSAP1, WBP11, AURKA, DTYMK, LBR, CENPW, AHCY, FAM111B, PARP1, RFC4, ESCO2, PRKDC, TPRKB, CKS1B, CDCA3, FAM111A, KIF15, CDCA2, C21orf58, SAPCD2, BARD1, CCNA2, TUBB, CCNB1, CDCA8, CSE1L, MCM4, SMC2, CKAP5, CHEK1, PTTG1, CDC20, SPAG5, CENPU, TROAP, TGS1, H2AZ2, DHFR, DKC1, MCM3, POLE, SGO2, CCNB2, DBF4, SIVA1, CEP152, CENPK, CDKN3, SKA3, NEK2, H4C3, BUB1, H2AC20, MIS18BP1, CLSPN, SMC4, CDCA5, NCAPH, NCAPG, GINS2, DIAPH3, SNRPD1, MKI67, CHAF1A, ARHGAP11A, NCAPD3, CTNNAL1, CCDC34, COMMD4, SKA2, BRCA1, RNASEH2C, TOP2A, CBX3, DDX39A, CKAP2L, SLC25A10, IL17RB, RNASEH2A, ATAD5, CENPQ, KPNA2, MAD2L1, TPX2, MYBL2, SMC3, HJURP, E2F7, AURKB, NUF2, PCNA, CBX5, RAD51AP1, DYNC2I2, SMC1A, RRM1, ANLN, GMNN, NCAPD2, CEP55, FANCI, HELLS, COMTD1, NASP, HMGN2

Column: 41421_2022_434_MOESM7_ESM.xlsx-Table_S6_Identified_4_programs-Unnamed_1
Caption: of the malignant SBA cells, we focused on the malignant cells of P5 and P**6**  Supplementary Table 6
Genes (101): NUCKS1, ATP5ME, COPZ1, MT1X, ACTG1, MCF2L2, ANXA5, MT-ATP8, RUFY2, SLC25A6, ARGLU1, TFF3, RPS27L, MMS22L, MT-ND5, RPS4X, TRHDE, HLA-DRA, SVIP, COX6A1, RPS19, SRRM2, FEM1A, TNRC6A, JCHAIN, C1QA, RPSA, ATP5MC2, MT-CYB, ATP5F1C, LUC7L3, MT-CO2, KLF5, EGR1, GOLGA8B, HMGB1, RPS23, RPL4, ILF3, COL27A1, CCT3, CTSC, HMGN1, HMGA1, ZNF445, BTG2, RPL23A, CEP78, ATP5F1B, APRT, LRRC75A, C1QB, CXCL1, PNISR, PKM, SLC12A2, GC, LYZ, ERN2, ATAD2B, RYR2, PRP4K, RRBP1, CERS6, CSMD3, MT1E, MT-ND3, C1QBP, MT-ATP6, CSKMT, MT-ND4, POLR3GL, CXCL14, PGGHG, TFF1, KHDC4, MT-ND6, CHD9, NOP56, NAP1L1, SON, LDLR, PHLDA1, UQCRC2, RBM25, PNN, ATP5F1A, CPD, MT-ND4L, ZBTB37, MT-ND1, UPF2, RSL1D1, MT-ND2, PCNX2, SUCLG1, DMD, RPL28, TCF25, DEK, RPL36

Column: 41421_2022_434_MOESM7_ESM.xlsx-Table_S6_Identified_4_programs-Unnamed_2
Caption: of the malignant SBA cells, we focused on the malignant cells of P5 and P**6**  Supplementary Table 6
Genes (164): DUSP1, KRT10, OAT, APEX1, ZG16B, GMDS, ATP5PO, NUCB2, CCDC85B, PLGRKT, NPC2, EIF5B, ZFP36, MPC2, NEDD4L, SERTAD1, MCL1, PHLDA2, EID1, ALDH2, LMAN1, SEPTIN9, CD9, REG4, CD99, NPM1, PEBP1, EIF3E, PPA1, GDF15, NQO1, PDHA1, ILF2, ONECUT3, PFDN2, MRPL24, GTF3A, TM4SF1, GPRC5A, CDC50B, SERPINB1, CKS2, SDCBP, ETNK1, VPS37B, SLC25A3, NDUFA9, TNFRSF10B, LDHB, HERPUD1, HMGN3, SEC11C, CYB5A, SH3BGRL, JTB, CCDC47, ANP32E, PSMD6, ATP5MC1, NDUFS2, AVPI1, NDUFC1, LGALS3BP, ETS2, EIF3L, MRPS35, DUSP4, MRPL51, HACD3, UQCRFS1, HIGD2A, ANXA4, MRFAP1, ACP1, BCCIP, RBBP7, TIMP1, EIF3I, UAP1, ESD, GRPEL1, RAB10, SGMS2, CYSTM1, ECH1, DUSP23, DAD1, PRDX2, ANXA10, MPZL1, ID2, DMAC1, FRMD4B, MT1H, TEX264, NDUFA12, KDM6B, KLF6, H2AZ1, MT1F, CSRNP1, UQCRH, PPA2, IER3, ADRA2A, PRDX4, ETHE1, PTRHD1, RNASE1, CA9, BTF3, ZNF511, ALDH3A2, ATRAID, GOT2, SNRPE, CUTA, MGST1, HADHB, DCTPP1, ALDH1A1, TM7SF3, HLA-DRB5, INSIG1, NDUFS4, CNBP, VCL, EPHA2, ATP1B1, RPS15, NACA, SERPINB5, FAT1, FMOD, ADH1C, PRDX3, CA2, NAA38, SCP2, SYNCRIP, TMED10, HES1, CLDN2, TMX4, RPL13, MGST3, TNFRSF11A, ITPKC, CKMT1B, MMP1, FH, PGK1, CD24, ALDH9A1, AEN, ARL14, SYT13, LMNA, PCBD1, F3, ARSL, AREG, GP2, SSR2

Column: 41421_2022_434_MOESM7_ESM.xlsx-Table_S6_Identified_4_programs-Unnamed_3
Caption: of the malignant SBA cells, we focused on the malignant cells of P5 and P**6**  Supplementary Table 6
Genes (194): MXD1, DEGS1, TMPRSS2, ABHD3, XKR9, TMEM127, DSC2, APOL1, ATP6V0B, SCIN, ERBIN, SDR16C5, ERO1A, RDH10, MGLL, PCDH1, TRIM25, RETREG1, SRI, GPR137B, SAA2, TIMP2, MOSPD1, TMEM176B, GULP1, IRAK2, LAMC2, MYEOV, C2, ITGB1, TACSTD2, ZFAND2A, OSMR, IFNGR1, MUC13, ISG20, PDZK1IP1, CAB39, TRAM1, TSC22D1, ADI1, VAMP5, VSIR, DYNLRB1, CAV2, MUC12, COXFA4L3, GLRX, TP53INP2, SAA1, PLAC8, FNDC3B, PTGES, IGFBP3, LRP10, RHOD, ARL8B, PTGS2, STOM, SESTD1, PLAUR, RNF103, APBB1IP, PXDC1, TJP2, KRT7, NPC1, MSLN, ANKRD10, LDAF1, SLC6A20, GSN, KLF4, KRT23, HK2, DUSP5, TCEAL9, TRIM29, UBE2H, CD47, DUOX2, IL18, H2AC6, GCNT3, TMBIM1, UBE2D1, PKIB, SAV1, SRD5A3, TPP1, CEACAM7, BMP2, MUC4, VNN1, UBE2B, ARFGAP3, B4GALT1, SLPI, CLDN23, FKBP9, TXNRD1, RHOC, RBP4, CDCP1, SAMD9, CCDC68, CDH3, CDA, IDS, RARRES1, SLC6A14, DAB2, PI3, CXCL16, C4BPB, SFTA2, IGFBP1, OAS1, HIGD1A, MAF, PDK4, MYO1B, CTSA, NDFIP2, ZNF292, UPP1, CDKN2A, NNMT, YWHAH, ANXA3, TGIF1, LPIN2, PTTG1IP, CEACAM6, TNFRSF21, PLAAT4, CXCL5, RNF186, FSTL3, SOD2, CLDN1, CD59, HDAC9, PELI1, TMEM45B, CHAC1, CAPG, SCCPDH, DEPP1, RNF149, EGFR, ANXA1, FBXO32, EPS8, PERP, PLSCR1, UGCG, MYL12A, BNIP5, S100A4, FXYD5, STEAP4, PDP1, KCNK1, CEACAM5, VAMP3, CLDN12, DYNLT3, APOD, SERTAD2, SDCBP2, MAL2, RMND5A, RRAGC, CTSE, ASS1, HSD17B11, PTPRR, VAMP8, CEACAM1, TMEM106B, TGM2, C19orf33, MELTF, WDR45, RBCK1, TSPAN1, TNFAIP2, PLAAT3, GRN, CDKN2B, CCK, TFPI, SPINT1

Column: 41421_2022_434_MOESM3_ESM.xlsx-Table_S2_DEGs-STRT-Supplementary_Table_S2_DEGs_of_malignant_cells_and_nonmalignant_cells_in_the_STRT_dataset
Caption: cells (cancer cells), and the other epithelial cell clusters as normal epithelial cells (Fig. **2**)  Supplementary Table 2
Genes (164): SULT1A1, PLAAT3, PKM, PRAP1, FABP6, MT1E, OAT, CES2, RBP2, S100A11, TRIM29, SCD, MAL2, BST2, ERO1A, CYP4F12, PMEPA1, PBLD, DEFA5, CYP3A5, SLC28A2, CDHR5, S100P, TM4SF1, FCGBP, APOA4, MAF, PDK4, NR1H4, CBR1, MS4A8, GUCA2B, SFTA2, MUC17, TIMP1, CREB3L3, CSTB, ANXA1, CXCL8, MT1H, CEACAM5, BBLN, CYBRD1, AKR1B10, SPINK4, SMIM24, MT1F, MSLN, REG1A, DGAT1, C11orf86, MUC1, ENPEP, TTI2, ANGPTL4, MMP7, SGK1, FXYD3, LGALS2, HEBP1, MYO1A, MT1M, FABP2, HSD11B2, SLC15A1, ZG16, ABCB1, PRSS2, DHRS11, LCN2, FBP1, MT1G, PCK2, CEACAM6, IGF2, PTGR1, UGT2A3, OLFM4, NQO1, JCHAIN, CHP2, SULT1A2, TFF1, DEFA6, FCGRT, CCL20, CD59, REEP6, ALDOB, PDZK1IP1, PEBP1, TPM2, MT2A, CXCL5, NAP1L1, IFI6, TACSTD2, ACE, KHK, CDHR2, APOC3, DNASE1, IFITM2, ANPEP, LY6E, GDF15, APOA1, SLPI, SLC6A19, FABP1, MEP1A, TMIGD1, PIGR, CYP3A4, SLC39A5, PI3, SI, IFITM1, PHLDA1, ADAM9, PCK1, DPEP1, CMBL, CCL25, ITLN1, CXCL1, GPRC5A, CD24, CLDN15, CLDN18, AMN, CYB5A, SAA1, GUCA2A, MAOA, S100A4, FKBP5, CIDEC, TCN1, MT1A, CUBN, KRT20, MT1X, GSTA1, FAM3B, MFSD2A, EPHX2, GSTA2, MTTP, APOB, MGAM, PGK1, SLC5A1, MME, SLC2A1, SLC13A2, GOLM1, IFITM3, PHGR1, ALPI, ADIRF, CLCA1, SLC26A3, FXYD5
